Gene lists read by software from the paper's tables and supplementary files (Rummagene). Names were converted to human gene symbols, whatever the organism studied; row order is not kept.

Genes (597): SNX16 ST14 SPAG5 SCYL2 RSL24D1 TNFAIP6 SKA1 WNT3 RHOC FYRD1 TCEA3 TTYH2 TNFAIP8 RAB32 PSMD8 SPRY1 RNF7 XXYLT1 TMEM161A ST3GAL6 TES ZBTB43 VAV3 SLC25A13 TCEANC XPO7 YES1 SLC39A1 TADA3 SHQ1 TIMM23 UMODL1 SLC20A1 WDTC1 SMPD3 PPP2R5C TSPYL4 SCARB2 RAC1 RPS19 RORA SMIM15 TMEM86A UGDH SNRPN RPS27 TNFAIP2 SPAG7 PSMD2 RNF130 RAD51AP1 SGK1 SRP72 RANBP1 RBM23 SPTAN1 STRIP1 RMND1 TAF1C SULT1A1 SNX2 SIN3B TCF7L2 UBE2F RNGTT SETD1A WWOX SH3D19 TMEM161B RPS3 TESK1 TMTC4 ZBED5 RCN1 RAB27A POLD2 SFXN3 ZNF217 TMEM176B TTC3 SNX1 SPRYD7 SGCB SIAH1 USP54 TIGIT SURF4 VAC14 TREML2 STAP2 TZMP1 SLC17A5 SYTL2 ZNF655 SRF UGGT1 TRAPPC8 SLC23A2 TUBB6 TRIM38 ROMO1 TARS2 TMIE SORL1 USE1 RTP4 RBPJ SLC8B1 SEC23A SLC15A3 SUMF1 SFT2D2 SLC30A1 TAX1BP1 ZC3H12A UBFD1 UPK2 SLC35G1 SMIM3 UBE2T STK38 PSMC1 SERPINE1 TSPAN3 SNRPA1 ZNF862 SIRPB1 SLC12A6 RRAS2 WASF2 SLC12A7 REEP4 TOP2A SNRNP200 SWAP70 USP7 STAT5B STRIP2 TFIP11 S100A4 ZNHIT3 SNRPD2 WDR20 SFXN2 SAE1 SLFN5 VPS37A RBL1 ZCCHC14 SERPINB6 TBC1D4 SKP2 SNX15 TNFSF8 SLC44A1 STOML2 UBALD1 TGS1 TNFRSF10D RPAP3 SOX4 SPCS3 SLFN12L SSR3 TBK1 SEC11C ZNF350 TMEM63A SYNE3 ZBED3 ZFP1 USP53 SH2D2A ZBTB20 USP32 YWHAG ST8SIA1 SET SYNGR2 TSPAN33 SCN8A STARD10 TBC1D23 TMEM231 RPS8 S100A13 WDR82 RSRC2 STOM TRIM56 TRO SP140L TLR7 PREB SUSD4 TSEN34 SCARB1 SLC33A1 SERP1 RCBTB2 RCCD1 TNRC6B SLC25A4 TAF13 STK17A RSBN1 TJP2 TMEM50B TNFSF14 SLC9A8 SMC3 SBF2 SKAP2 SMAP1 TOPORS PUM3 SSU72 SEH1L ZBTB14 TMEM234 UBE2D2 RTN1 TNFSF10 SCAI RDX SHCBP1 SQOR SALL2 RFC5 SLC31A1 SMARCAD1 SYS1 TAF1A TIGAR SH3BGRL SGO2 SLC35H1 TDG SLC41A1 SPACA9 SPC24 STX11 SELENOI SLC35D1 ZFYVE9 SRGAP2 STX12 SF3A1 TARBP1 SUPT6H RPS27L SLC16A6 TET1 RPP14 TFEC SART1 SMAD4 TCF20 ST8SIA4 TREM1 SLC26A2 TEC RPE SLC5A3 ZBTB44 UNC93B1 STX7 SGO1 RHOG RNF31 SRP54 RRM1 SMN1 TMEM272 TIMM10 SND1 TECPR1 TNIP3 SSBP2 TRAF3IP2 ZC3H6 ZNF579 STOML1 STIP1 SEC61G RTL8C TM2D2 STMN1 TPST2 TOR3A TBC1D20 TRIM28 S100A10 SGPP1 TGIF1 VPS11 SETD7 SLC25A36 TAGLN2 PRC1 YPEL3 TMC8 TIPE2 TCF7 SLC25A15 RAP1GAP2 TFDP1 XPO1 RNF19B SNX11 ZPR1 TMX4 TTC27 RPRD1A SDE2 RFC4 SKA3 USP6NL SVIL ZNFX1 ZBP1 SMCHD1 SIDT2 ZFAND3 RYBP TBC1D10A SMPD1 TRIR TULP3 XBP1 TOM1 SMCO4 SDR39U1 SPIDR TLE4 SLAMF1 SYK VILL PPIA TIRAP ROM1 TPST1 USP18 RNF44 TMEM107 SMIM5 SASH3 TOMM22 RRBP1 POLA1 SHPK SOWAHC TAP1 SOCS6 ZNF414 TBC1D7 STAT6 TNFSF9 SSBP3 TOMM20 TOX2 RNASE6 STX6 THBS1 RCC1 SESN3 SLC30A9 THUMPD1 TSG101 SPRED2 ZNF107 TANC2 TSC22D1 TGFBR3 URB2 SNX5 RPL7L1 TAB2 TUBGCP3 RAD51C TOMM40 UBC SPOP VPS29 RAC2 TXNDC5 SDHAF4 TRAM1 TECR TRAFD1 TXLNB VEGFA STK24 PTOV1 TBC1D9B TRMT61A SLC6A8 SLC19A1 PRELID1 RPS20 TNK2 STK26 SP140 TOMM34 SUCLG2 SCYL3 PSMA5 SELENOT TGFB1 SLC24A1 SH3PXD2A THRAP3 SLC4A7 TENM1 ZCCHC2 SPECC1L RECQL4 SMYD4 SELPLG UBE2B SBK1 SLAIN1 TOX S100A11 UIMC1 SYNE4 STK39 TMEM216 STX16 SIT1 TLNRD1 SLC29A1 SPTBN1 SLTM SNX21 SERPINB9 SRA1 STMP1 TAF6L SLBP TOPBP1 ST3GAL5 TMEM25 SCAMP2 SOX12 SERAC1 SRSF5 PRKCA ZBTB10 RWDD2A SLC37A1 SP4 SUN2 S100A6 TRAPPC13 SPTLC2 SYF2 SPOPL RIF1 TMEM97 TMEM164 SFT2D1 STK17B SLC39A6 SF3B3 TMEM168 TLE2 SMYD2 RUVBL1 TEX14 TCEAL9 SAP18 SPATA6 RAN SOD2 SNAPC1 SLC1A4 SLC38A5 TNNC2 TYW5 SUSD3 TMEM131L TADA1 RNASEH2A SH2D1B TIMP2 CNOT12 UBA5 VOPP1 RPA1 SLC67A1 RPL39L SLK TRAPPC6A TBC1D8 ZNF74 SEMA4B PTGER4 SYNJ2 SCPEP1 SESN1 SHMT2 SMYD3 ZNF219 TNFRSF1B RFWD3 SIVA1 TAB3 PXMP4 ULK2 SDF2L1 STK38L SLC25A44 SAMHD1 RRM2 TUBB4A RNF5 TOMM5 SUPV3L1 RXYLT1 SELL TMEM223 SLAMF7 TRIM13 TBC1D31 PRPF31 SLC39A14 PSPH ZNF563 STARD4 THUMPD2 SNX3 SORBS1 SMS SH3BP2 TCF12 SLC7A6 SRR TSSC4 TRIB2 TSPAN2 SETD4 SREBF2 TAP2 TUBA1A ZNF529 SNTB1 ZDHHC12 WNT10B SLC35A2 TBC1D22A SLF2 TBL1X TMEM243 ZBTB1 RAB33A ZBTB7A SRCAP STX1A SS18 RYR1 SIRT7 UTP3 THBD RNPEPL1 SLC11A2 SNX29 ZSCAN9 SPAG9 WDFY1 STAT2 VNN2 RNPEP SFXN4 TRAF2 RRAGC RIOX2 SLC52A2 VCAM1 SLC22A15 SH3BP5L TELO2 ZAP70 TPK1 SLC10A3 SLFN12 RGCC TAF8 ZRSR2 STBD1 SLX4 TAX1BP3 RPAP2 TNFRSF4 ZBTB38 RGMB SNX8
Column: BLOODA_ADV-2025-015894-mmc3.xlsx-Gene_Sets-Unnamed_143

Genes (571): SMARCD2 PUS7L SLC12A6 ZNF44 TDRKH TBXA2R SPATA2 TMBIM1 SLC39A14 TMEM62 VPS26C TRAM2 ZBTB26 SMOX VPS13A TNFSF13B SDCCAG8 TDP1 SREBF2 TNK1 SORBS3 TPD52 RFC5 SMARCAD1 REEP5 SNX18 RNASEH2B TXNRD2 TCEAL8 STRADB SPINT2 SPRYD4 TDRD7 TUBA4A SAPCD2 RPS23 TESK1 SPATA6 TARS2 SLC25A44 RNF144A SACM1L VAC14 SYNM RTCB SDE2 SNRPB2 TXNRD1 WTAP ZNF296 USP7 SPSB3 SELENOI SGCB ZBTB3 TRAPPC6B TAX1BP1 THG1L SEL1L3 CDC50B TNFRSF18 TCEANC2 CNOT12 TOM1 SLC16A7 RAD50 SHPRH USP11 SNIP1 STAT2 PRDM1 ZNF217 SYNJ1 TLR7 VIPR1 TOP1MT SYNJ2BP ZC3H12A SLC23A2 TSHZ1 SMIM3 YIPF6 RTP4 USP2 SLC5A6 SAE1 TBC1D14 TCF7L2 ST14 THOP1 SGO2 TACC1 SOCS3 SELENOW RBL1 SPIDR PRIM2 STIP1 SYPL1 STARD4 SLC14A1 TIPARP SMARCA5 RNASEH2A UTP6 SRSF11 TMEM126B STX5 TP53INP2 UBASH3A RSU1 WEE1 SLC44A1 TFRC RFC3 ZFP57 UBE2G1 SLA TBC1D1 TRAT1 STOML1 SRSF5 SF3B3 RPL26L1 TNFRSF1A SLC19A1 RASSF1 STX7 RIMS3 ZFP91 ZNF571 TM7SF2 WRNIP1 SLC25A24 TMEM128 SH3PXD2A STT3B SIRT3 TBC1D5 TMEM170A TCP11L1 RAB8B TGFBI ZNF600 TFIP11 SLC25A1 STIM1 PTPN13 UBE3B SPTBN1 SPRED2 SMAD7 IFT54 TAGAP TRAF2 RPA4 TAGLN2 STT3A SMYD2 TENM1 SIPA1L2 UBE2L3 TMEM97 SLC3A2 SLC25A32 SLC45A4 UBE2B SLC38A2 SNRK SLC19A2 ZBTB11 RPL18A TGIF2 TRIM56 TRAIP VCL TMED1 SRRM1 FASTKD4 RRM1 VPS16 SURF1 TRAF3 SASH3 SLC8B1 RDH13 SNAPC2 RBM10 TIMELESS RPS4X TMEM209 TNF SARNP ZBTB25 SDHC TAPBPL RACGAP1 ZFP36 STAT5B TNKS UPP1 SLC29A1 SLC4A7 SH3BP1 SOCS6 TMEM272 YTHDC1 TNFRSF14 SNRNP35 UBR5 TCAF1 WFS1 SLC11A1 SAFB2 UGCG TRIM32 SLC16A1 SNAI3 SGMS1 SUCO TMEM164 RTCA SARAF SLC7A1 SEC11A SLC25A36 SNAPC1 SLFN12L RAB3D TOMM34 SLC7A7 UNG SNX20 UST RWDD3 S100A11 YTHDF1 SPIN4 SLC9D1 UBTF SLC31A1 UQCC3 WWTR1 SPAG1 SMG6 ROM1 ZNF23 RPN1 STK4 SLC35A4 YBX3 POLD2 ZNF260 TPM3 SFMBT2 SON SPG11 SRI SYK TNIK TNFSF8 RREB1 TSPAN32 ZEB2 TEC PSMA1 TBC1D15 SRSF6 ST6GALNAC4 RPS21 VPS52 TOX2 YIPF2 RPS25 RPS3 SYNCRIP SP1 SPAST PRC1 PSMA7 RUNX2 TRIM14 TMEM256 SUGT1 RRP7A ZC3H12B TRAF1 SYTL3 TRAPPC2L TMEM41B SLC7A5 VWA5A SNRPA1 TRAPPC9 TOB1 PSMD8 S100A8 SYNGR2 TLE2 STX4 SYT11 TIMM23 ZFYVE16 SLC25A6 ZBED2 TDRD3 VNN2 TMEM39A SUSD1 SIGMAR1 SERINC3 TAF15 TMA7 TPRG1L TCN2 RAD51D SLC25A53 TADA2A TEX10 SORL1 SDC4 TP53BP2 SLC44A2 RCC1 SVIL SLC15A4 TRIM39 SLC20A1 TTC28 SET RPA3 RNGTT ZFAND2A SLC25A10 RIDA VPS50 TBL1XR1 SF3A1 SIAH2 STK16 SUPV3L1 SLC2A3 TAP1 TP53BP1 RPN2 SKAP2 SIGIRR SH2D1A SYNE1 SP140L STX11 SCO1 TMEM141 SLC39A7 THEMIS2 SDHAF4 RPA2 STAT1 SPICE1 ZC3H12D UBAC2 TM2D2 TBC1D4 THOC1 TRIM2 SLC35E3 SPSB1 SLC26A2 SMIM14 SUN2 TGFB1 SESN1 ZFAND5 SNRPN SOCS1 TULP4 TFCP2 SH3GLB2 SEC11C SAMSN1 RNH1 SND1 RHOB SATB1 RYK RNF4 TCFL5 TRIM5 VAV3 SHARPIN SH2D3C STK10 RPS14 TIFA SRF SETD2 SCNM1 STAP1 SLBP TIAM1 SAR1B USP1 RCC1L SLC12A2 ZNF687 SFT2D1 ZIK1 SRM SPEN RPS27L TIMP2 SNX10 SEC24D SHOC2 SELPLG SLC4A1AP ZNFX1 RBM28 SUPT3H SLC18B1 SLC30A1 TRIO SMC4 TRMT10C ZNF347 TCOF1 TLR3 TFEB UBE2E3 ZNF558 SLC25A11 STN1 S100A4 RPUSD1 ZNF267 SPAG5 SLC33A1 TNFAIP1 SEMA4D TRIM21 TJP2 SRRM2 SSRP1 TYROBP USP37 TEX2 TOMM40 TKT SDHD TFDP2 STX2 SLC12A7 TCF12 TSC22D3 RRP1B RHOG SH3BP5 PPP1R14B SERPINI1 UBC STX12 SNAPIN TNFAIP2 TRAFD1 ZW10 STK26 SCD SLAMF7 SPINDOC SUN1 REEP4 RIPK4 ULK2 TTC9C SUSD6 TMEM69 ZFP36L2 TAP2 TSGA10 ZHX3 RAD51AP1 SLC9B2 TAX1BP3 RARA POLD3 RTN3 TRAPPC11 STIM2 SLU7 TMEM91 ST6GALNAC2 SNX9 TARBP1 SETD6 TNFRSF4 SRPK2 SMARCA4 SSX2IP RNF181 SLC30A4 RANBP1 TRIB2 SMARCA2 SNTB1 SMAD5 SERTAD2 SNX2 SH3YL1 SEPHS2 TBPL1 UBE2I SHISA5 TPX2 STX3 S100A13 ZBTB10 TRA2B SORBS1 SPAG4 SPHK1 TNRC6A RFX5 SLX4 USP48 ZC3H8 SLC7A6 SPACA9 TERF1 SDHAF1 TCF7 TSNAX TIMP1 ZBTB43 RRM2 TFDP1 STK11 STK17B RSAD2 TOX TPM4 PTGER4 UCHL5 TTC39B SWAP70 TAF4B TRRAP PTRH2 SLC35D1 TLR4 TCF20 SMIM19 SIN3B SERPINB9 SLC39A11 SEC61B SPAG9 TLCD1 STRBP SINHCAF SLC25A15 ZNF618 SLC39A8 SEC62 TACC3 PSMC1 RNF214 SSR1 SHCBP1 SSH2 SLC25A20 SLC38A5
Column: BLOODA_ADV-2025-015894-mmc3.xlsx-Gene_Sets-Unnamed_144

Genes (567): SOAT1 SLC35B3 SLC35D1 TEX9 RRP7A STAP1 ST3GAL6 TIA1 RPA3 PRRC1 SDHAF3 SMNDC1 SEL1L3 UBE3C TASP1 SUGT1 TNFRSF1B SYTL1 SMOX TBC1D13 S100A10 SNRNP35 WDR45B WDR43 SLAMF6 TIGAR TNFRSF4 TNIP1 TGFBI SLC4A7 STRAP RFC4 SPTAN1 TMEM160 SLC7A1 SERPINB9 ZNF446 SNX5 ZNF318 RFC3 SYS1 RRM1 TOMM20 TOB1 RASL11A ROCK2 ZBTB5 RIT1 SIDT1 STAT2 SLAMF1 TYROBP WDR35 YPEL3 RUFY1 SUPT4H1 TBC1D17 SEC11A VGLL4 TBC1D22A SIDT2 SPOCK2 PSMA5 USF2 ZDHHC14 THBD SMC2 TTI1 ZBTB44 SRSF2 TRIM14 SLC16A6 ZBTB11 SNRPF SLC39A1 TP53INP2 TAF12 ZNF212 RPS6 TAF1B SAE1 TLE3 TNFAIP2 VPS26A TAF15 SH2D1A SPATA13 ZNF622 TG TSN TTLL12 SOCS2 SERP1 PSMG2 TRIM17 TMEM18 THAP3 SIKE1 SLC22A23 STAT3 VIPR1 STX7 SERPINE2 S100A6 TRMT5 SLC25A37 SLF1 USP10 SRCAP TMEM64 SNRK SLFN12 TBC1D2 PTPN22 TXNL1 SELENOH TAGLN XYLT1 RNH1 RNF213 SLC48A1 THADA ZNF443 SLC20A1 THBS3 VKORC1 PPP1R8 TGIF2 SYNGR1 SERINC1 TAOK3 TGIF1 TRAF5 TBCC SOD2 ZNF502 SIRT3 TBC1D15 TACC1 TRIB2 SNRPD1 STAG2 SLFN12L SRPK1 SIL1 STIP1 SMARCC2 SLC44A1 ZBTB45 SP1 TIMM17A SPATS2L SLC37A4 RPS26 SOS2 ZC4H2 SPART SLC52A2 TERF1 PTPA ZC3H6 TMEM25 S100A13 SESN1 VASP TFB2M ZBTB17 ZNF3 TECPR1 SAR1B SWT1 TADA2A TRPS1 TBC1D5 RPS8 SDHB TTN ZNF217 SARS2 SKA1 SLC35F2 SFXN2 SASH3 STIM2 RPS6KA1 VKORC1L1 SLC31A1 ZNF692 SLC25A51 SLC50A1 SELPLG TM7SF3 SNX2 TMEM204 TRIM2 UBE2L6 RNF14 UQCC2 ZBTB35 VPS9D1 SAYSD1 TCP11L2 SIVA1 SEC24B RCN2 SLC8A1 TMOD2 STAG1 TOMM70 SESN3 SACS THOP1 SEC62 SLC9D1 SULT2B1 ZNF280D TSEN34 TEFM SPCS3 SNAPC2 SSH2 STXBP5 SLCO3A1 SLC25A15 RTL8C SLC25A12 TFDP1 SH3BGRL3 RAD51AP1 TMC6 SLC2A8 RAB7A TCN2 TBP RPP30 TMEM68 SEPSECS SMARCA4 RAD50 SYNE3 ZFYVE28 RCC1 SRSF9 RSU1 STX18 SUCO USP3 UBL3 TBC1D4 TTC7B TIMP2 ZMAT1 RPS27A RYK ZC3HAV1 UBE3A SGSH TRIM37 TBC1D14 SLC25A6 SEMA4C STX12 SETD3 SMC4 RNASET2 STARD3 SP3 SDE2 SEC31A SERHL2 ZNF703 SLC35F5 SLC16A7 TMCO1 SMYD3 TNFRSF10D VPS39 SLC26A2 TOX ST8SIA4 TLR4 TOGARAM1 TNFRSF14 ZNF35 TFG TALDO1 ZNF276 SAMD9L RSPH3 SLAMF7 SP4 SPNS1 RPN1 RPS4X TMEM234 ZFP30 SPC24 SIRPA SS18L2 SPSB2 TBX21 TSPAN33 SETD4 TRAFD1 SERPINB1 TCOF1 ZNF516 TNFSF13B TRIM45 TOMM7 TIMMDC1 SLC38A6 SPRY1 SLC2A3 SRP19 UVSSA TREML2 SEC24A SMG9 SOCS3 ZNF136 STX17 STMN3 UTP20 WDR64 ZDHHC6 SRP9 SMTN SPICE1 UHRF2 ZNRF2 SULF2 TCF12 TNFRSF25 REPIN1 TMX4 SMAGP TMEM170B ZEB1 RRAGC SH3PXD2A SLC25A20 TSC22D3 SNRPA1 TAGLN2 RPS6KA3 SFT2D2 RABEPK TTK TRIM13 SEC22C TSPAN3 RECQL4 SYN1 SPOP RSRC1 UBALD2 TCTA STX5 SLC19A2 ZNFX1 STAG3 TNFSF9 TM7SF2 SLC41A1 SYNM VAMP8 TMX1 SRF XCL1 TRIB3 SGCB SDF4 SATB1 TMED1 SSBP4 TSR1 TIMM8B RMI1 TSSC4 SYMPK TSPAN13 SOWAHC TAX1BP1 TMCC3 SUPT6H SLX4 TRIM7 SLC35A1 TGFBR3 RPL19 THOC5 TBL1X SLC25A53 SUMO3 TMEM14C SRSF6 SLC25A14 SLC33A1 SRD5A1 SPOUT1 SPPL2B STAM ZNF398 TRDMT1 SEC13 TUBB6 ZAP70 UVRAG TGFB3 SOCS6 SH2D2A TSPAN4 USP25 USP8 TRIM21 TWSG1 PTTG1 RPS6KA5 TELO2 TBXA2R SEMA4B TCEA3 TRIM28 TM9SF3 VAMP3 PXN TSPAN15 SLC38A12 RMND5A SEL1L SERPINE1 SNX14 RWDD4 RSL24D1 UBXN4 SMC3 TAPBPL SLC30A5 TRIR SPG11 SF3B5 TP53INP1 SCAMP3 SLC19A1 SNN TRIM62 TRAIP RYBP VSIG4 SERINC3 TIMM8A TMEM138 SUSD6 SURF2 SPRY2 SLC25A13 SHCBP1 STMP1 WASF1 SPATA6 TAF9 PRDX4 RORA SCAMP2 THUMPD1 SLC25A23 RAD54L RUVBL2 ZMYM3 SLBP TLE4 SNAI3 PRDX1 VPS26B SETDB2 RAD51 SLC2A4RG PSMB7 TATDN2 SFPQ STAT4 TUBGCP4 TMEM131L SLC30A1 STMN1 TOR3A USP18 SLC16A5 XAF1 TES YES1 TGFBR2 SSBP2 SLC35D2 TNKS REX1BD TRANK1 VPS4A SARAF SLC30A9 VPS29 SPRTN RUNX1 TRIM73 THOC1 UBQLN2 SKAP2 SFMBT2 SIPA1 UST TGFBR1 SLC9A9 SMPDL3A SLC39A14 SRSF11 ZNF573 TPCN2 TBC1D31 UBR4 SMIM15 TUG1 TCF20 SELL TSPOAP1 RBPJ TSPYL4 TTC38 RRM2 ST3GAL2 TP53I11 TRAF1 ZBED6 RNASEH2A UBE2G1 PSMD5 UCK1 TCF25 RPP25L ZNF747 SLC7A6 STT3A TCF7 SLC46A1 POLR2I SLC4A1AP TUBA1A TFEC RBBP7 PPID TERF2IP SETX RAP1A TLR1 VPS37A TCF19 SLC4A2 STK40 SLC25A45 STOM REEP5 UBAC1 STX16 SLC12A6 TNFSF4 SLC16A1 SNRPG
Column: BLOODA_ADV-2025-015894-mmc3.xlsx-Gene_Sets-Unnamed_145

Genes (558): TMA16 TIAM2 TMEM192 SMPDL3A SNX12 TIMM8B SPRTN VASP TMBIM6 SOCS3 RPS6KA4 S100A10 TLE4 STAT5B TRIM68 SH3BP5 SUN1 SMIM29 TTN SLC38A12 SEC62 SLC26A2 TRIM37 SLC35A5 TFB2M TTL SARAF RNGTT TNFSF14 STAB1 TTF1 TIFA SEC22B WASF2 SRP54 SKA3 RNF19B VSIG1 TPST1 TRIP13 SNUPN SRRT SUPT7L TMEM41A TJP2 TMEM140 SLC9B2 SLC24A1 STARD4 RGL1 TCEAL9 STK26 SKA1 STAM2 TCN2 RAD51AP1 UBXN11 SSR4 TTK TBXAS1 SSBP3 YIPF2 ZSCAN2 XIAP SH3BGRL3 VNN2 TMEM128 SOCS7 STAMBPL1 THOC1 TMEM220 TBC1D19 TENM1 SFXN2 TBC1D8 STK38L SPECC1 ZCCHC24 ZNF558 SPRY1 TRIM47 TRMT6 SETD7 VWA8 TSPAN15 ZMYM1 PSMB2 UNC93B1 SMAD2 TGFBR2 TBC1D32 SMG5 TSSK6 TCHP SGMS1 SQLE UPP1 TMEM150C SPG11 ZC3H12A SLC39A14 TRIM56 ZFP82 SUCLA2 ZNF80 THEMIS2 SMYD2 S100A4 SESN1 SLC2A3 TBC1D14 SLC37A1 SMC4 UBL3 ZNF236 RGS10 USF2 RRP7A THOP1 RRM2 SMCHD1 SLFN12 TAF5L STARD3 SLC35A1 SRPK2 SDC4 ZNF397 ZNF621 TAF11 TOMM40L TSPAN2 SHC1 TCP1 TPD52L2 RPN1 SELENOH TRIAP1 ZFP41 TESK1 TRIM41 VPS50 SPPL3 VPS9D1 SPCS1 RASGRP1 TIGAR SFXN3 VPS37B SLAMF1 SLC38A7 SLC39A13 TXK RCC1 SCCPDH STAT6 SRSF6 SLC35F5 SH2D1A VAV2 ST6GALNAC3 TRAF3IP2 ZMYM3 SLC41A2 ZEB1 TNXB RRAGD SMC6 SLC2A4RG SLAIN2 SPATS2 USP22 TMEM70 SP1 THBD TJAP1 SIRT2 TOB1 TRIB2 TUBA4A SPSB3 SASS6 SPINDOC SIKE1 RNH1 TOR3A SLC35D4 TRIM28 TCF4 RFK TMEM131L UBASH3B TMEM43 TAGLN2 SATB1 SLC25A28 SERPINA1 XPNPEP3 TMED3 TMBIM4 WIPI1 RAD54L TANK SPC25 TCF7L2 SENP1 TBC1D13 SURF6 TP53I3 ULK1 TBC1D15 PUF60 TNFRSF1B THUMPD1 SUN2 TMEM164 TMEM183A SORL1 RRAGC SMIM7 TPRN SLCO3A1 PYCR2 THBS3 RUVBL2 ZNF326 TFG SSX2IP TMEM127 STK17A SAMHD1 TEX10 TIAM1 TUBA1B ZNF416 TGM1 TTI2 ZFP36L1 TGIF2 RFC3 TCEAL3 SLC25A53 SUPT20H VNN1 TIGD1 TIMP1 ROMO1 STX11 THAP12 SUSD6 VWA5A VPS26B TSPAN13 SLC11A2 SYNRG RACGAP1 SLC22A5 TBCC TADA2A THAP11 SEC23B TNF SUMF1 RRM1 VASH1 XPO6 SBK1 SORD ZNF444 ST6GALNAC4 TNS2 REXO5 STOM ZBED3 WBP2 SRRM1 THRA TCIRG1 SYNE1 SLC7A6 SUPT4H1 SRP19 S1PR4 SSBP2 SPTAN1 SLC25A15 SLC20A1 ZC3HAV1 TP53INP2 SF3B4 SELENOW TNPO2 TFDP2 TTC9C RNPEP TMEM53 RORA TGFB1 THOC6 TP53I13 UFD1 RBM10 ZNF550 ROGDI PRDX1 SUSD1 SLC25A14 SCRIB TNNC2 TOR1A SYPL1 SUFU SIDT2 SLFN13 RSU1 SUCO TBL1X SDHD WDR44 STMP1 TSC22D1 SETX PSMA2 STAT5A VIRMA SLC25A13 SYNJ2 SLC4A2 RRAD SPEG ZNRF2 TRIP6 ZDHHC7 TRRAP SEC11A SRPK1 RWDD3 ZFHX3 XYLT2 PREB PPA1 ZFAND5 SARS2 SNAPC2 TYROBP TGDS SPAST TLR3 PRELID1 RGS14 VMA12 TAF8 RTL8C TTC8 SAFB STK11IP SQOR SUMF2 TUFT1 THUMPD2 RFC4 TMC8 SLA PSMD7 SNN SQSTM1 TIMM8A SH3BP1 CNOT12 TERF1 TALDO1 TNFSF10 VPS4B SPATA13 SH2D3C STAT4 REPS1 TES STT3A TMEM131 TRIM13 SSRP1 SLC44A4 SLC19A2 SEC22C SLC25A6 TINF2 SPEF2 TSPAN31 SLC27A3 UBE3C SMAD1 UGDH ST8SIA4 SIPA1L2 TLR1 SNX10 S100A8 RUBCN TAPT1 RPS6 RPE RNASEH2A TWF1 SLC4A7 SNRNP200 TM2D3 SH2D2A TNFSF13B ZFP36L2 SULT1A1 SBNO2 SLC25A5 SNTB1 SETDB2 XYLB RPS28 TUBB2A VIPR1 ZDHHC8 SIPA1 TMEM121 SERINC3 TERF2 TARDBP SNX5 SPATA6 SIRT7 TNFAIP3 VPS39 TMED9 ZNF462 TCEA3 SLC26A11 RC3H2 SESN3 RNF4 PSMC1 TM6SF1 SYNJ1 SLC35B3 SMARCA5 TOR1AIP2 UBE2G2 ZDHHC24 SMAD3 TAF4B SERPINF1 WDR76 RBCK1 VHL SPAG7 SPRED2 TOX2 TAGAP TNFRSF8 SLC44A1 TMEM147 SIPA1L3 SIK1 SPICE1 SERINC5 SLC1A4 TPM2 SORBS1 SLC6A6 TRIM35 TET3 SNRNP27 TLK1 STN1 SLC7A7 SMKR1 SLC30A6 VTI1A SLAMF7 STX18 SLC35A2 TMEM9B UBE3B SSBP4 TEC SEMA4A RAD23B TUBA1A UBXN2A SERPINB9 TMEM141 TMEM222 TTC33 SPIDR TMEM97 TDRD7 USP2 SRFBP1 SDR39U1 S100A11 ZNF799 SLC7A1 SCFD2 STAT1 TRMT13 SHCBP1 ZNFX1 TAPBPL TK1 TCF20 STX16 SUV39H2 SNX13 ST8SIA1 TAF6 UBE2E2 ZNF101 SLC25A35 RCL1 VKORC1 ZFP37 RAD51C TRIO SRGAP3 SLC39A9 ZFAND6 TNIP1 SLC30A9 TARBP2 TMEM134 SLC16A6 SKP1 SLC43A3 SCP2 TSEN2 RAB3D SLC38A10 TMEM219 ZNF576 TDRD12 SETD6 SRA1 USP31 SLC25A38 TTC27 WDHD1 SFSWAP SNAPC1 SLC30A5 TDP1 TLE1 SAE1 PRF1 SAFB2 STK39 SOCS6 SNU13 TPGS2 SMARCD2 SFI1 TNFRSF4
Column: BLOODA_ADV-2025-015894-mmc3.xlsx-Gene_Sets-Unnamed_146

Genes (569): VRK2 SF3A2 VMP1 STX3 TJP3 SLC2A6 SZT2 SAP18 PSMD14 S100PBP SMAD4 SMCO4 TNIK SPECC1 TRIB1 PSMD1 SLCO4A1 TYMS SPIN4 TDP2 TSPAN33 TUBD1 TRABD2A ZNF7 TNIP2 THOC2 THYN1 RSPH3 SIKE1 SRSF5 TMF1 STAR TSSC4 USP9Y SNRNP48 TTC39C SVIL RBPJ RPL13A S100A6 SYNGR2 RRP7A TMEM214 SGCB TTC19 SMTN TEX30 TRIM21 UBE2D4 SRSF7 SAG STRN3 SETD6 SLC39A14 TLE4 SLC35B3 UBE2E3 TRMT10B TUBGCP4 SENP8 RPL18A TNFSF13B YDJC SPATA2 TENM1 XRCC6 TWNK TMEM87A STIL TFRC SH3BGRL3 SOX4 SSH2 ZNF184 TMC6 SIRT5 STAT3 TSHZ2 TUSC2 ZDHHC2 SFT2D1 TBPL1 WDR75 TNFRSF11A TOMM34 SPG7 SNW1 S100A4 SYTL2 SLFN13 SNIP1 TRPS1 STARD10 USP38 TRMT6 SGMS1 YIF1B SLF2 SAMSN1 SMIM13 TPT1 RBM10 SH2D2A SVBP SUDS3 USP6NL SLC2A4RG USP44 PSMG1 STAP2 TNFRSF12A TMEM267 SGSH SLC39A9 RBKS SPIDR TGFA RAD51 SSH3 RPN1 SCAMP1 SDCCAG8 SHQ1 ZNF784 SLC37A2 TAX1BP3 SKAP1 TNRC18 VPS50 SLFN5 TGFBR2 SAT1 THUMPD3 RRM2 TPM2 SAXO2 UBE2C TAPBPL SYAP1 TESPA1 SNX9 TMEM60 TRIM32 RSU1 TMEM106C PRKAG1 TMBIM4 ZIK1 TBCC SPCS1 ST14 VKORC1 TUBB4B SLC39A8 TUBA1C SFSWAP RINT1 SLC19A2 TSPAN32 TXN UQCRQ SESN3 RMI1 SMG6 SNAP23 TNFAIP2 SPAG7 SLC27A5 ZNF445 VPS37B SMAD7 SLC12A7 ZNF638 TMCC2 RPP40 TPRG1L VPS26A ZBTB6 SUN2 SRRM5 TBL2 SLC22A15 SPC24 SMC4 SCP2 SLA TIMP2 SH2D3A SERPING1 ZMYM2 TARS2 TDRD7 SMPD2 TMED1 TOR3A TMEM70 THAP12 SLC30A4 TSC22D1 SLC25A16 SURF1 SLAMF1 USP21 ZFPM1 SMAD3 TTC28 TSPAN5 SHMT2 WNT10B SEC61A1 ZNF212 WDR1 STX12 SQSTM1 RPS8 SLC25A24 WWTR1 STAMBP TMEM222 TRMT10A TMEM143 SLAMF7 TIMM10 TMEM138 UBE2Z TMIGD2 ST8SIA4 SUPV3L1 RECQL4 SUPT3H SEMA4B SKI SLC36A4 ZBTB14 PRIM1 RGL1 SPRY2 TCOF1 VWA8 SDF2 SOCS1 RYK TTC1 XYLB SPDL1 SLCO3A1 ZMYND8 SDC4 ZNF551 SIRT7 UBE2J1 STAT5B WASHC5 SUPT6H SYT11 SRGAP2 TNFRSF1A TES ZFAND3 STK17B TUT1 ST6GAL1 SEL1L TRMT1 SLC25A53 TIPARP STK17A SIDT1 SMG9 SLC29A1 RBM28 SASS6 TFCP2L1 SPIN3 TRNAU1AP TTL SLC20A2 SETD1A RAC2 TMEM263 WASF1 SELENOT USP2 SLC7A3 TERF2 ZNF605 SIT1 ROMO1 STIP1 SOX13 SEC23IP TCEAL9 TRIB2 TCF12 ZFP36L2 SORD SKP2 STX2 SLC9A5 PSMD8 TLR5 TPR SPTSSA REEP5 ZNF821 ZNF682 SLC31A1 UTP4 SIRT3 TBC1D24 STIM1 TOX2 SPICE1 WDR7 SNAPC2 SMKR1 TLR1 VAT1 TMEM161A TMEM176A THAP11 SDHAF4 SLC35H1 WBP2 STAB1 TBC1D9B TMEM168 SPRYD4 RRBP1 SLC45A4 UPRT TLR7 SNUPN VDAC2 TYROBP TSC1 SLC46A3 TPI1 STAT1 TRAK1 VCAM1 TIMMDC1 YTHDC1 TAF3 STK11IP VDR SNX4 XXYLT1 SRRT TMEM200A ZYX RYR1 TOPBP1 RCBTB2 SKA3 SOD1 SLC25A1 SS18L2 SLC30A7 SLC19A1 ZNF500 SPTBN1 TMEM154 RRP1B TBC1D1 TXNIP UPP1 ZNF134 SUN1 RFC4 STMP1 STXBP1 STOML1 SLC39A1 THRA RUVBL2 SLBP SGO1 STAT6 TMEM208 TRMO SLC35C1 SRCAP SEC61B TRAF3IP3 SELL TMEM163 TUBG1 THUMPD1 PRIM2 TKT RASA4 TLR4 SHCBP1 ZBP1 URI1 SLC2A1 TGFBR3 TNPO3 REX1BD RLN2 TBC1D14 ZBTB46 SGK1 TMEM209 TREX2 TBC1D25 SATB1 SPI1 TPGS1 SERPINB9 RAD51D TDP1 STRADA WBP1 TMEM59 SAR1B ZNF611 ST3GAL6 THOC5 TRIM73 TBC1D23 TATDN1 SLC2A3 SLC35A5 SSBP4 TGFBI SMCHD1 STX17 SSBP1 TNFRSF18 RNF7 TIMM8A SON TCF3 STOX1 ZSCAN12 STK40 SLC44A1 SPSB1 SNN ZNF546 TNFRSF13C TMCC1 SRSF10 RFC2 TEX2 SCD TNFRSF9 ZMYND11 SLC35E2B SLC25A46 TMEM11 SLC25A3 TMEM64 TSPYL5 TJP2 S100A13 TMEM119 TM9SF3 WDR74 SNRPF SLC25A15 TALDO1 TET3 TDRD3 SMAP2 SLC4A7 VWA7 RCN2 TMOD3 ST3GAL2 TMEM68 ZNF143 WDCP SC5D TRAPPC2 VIPR1 ZFP57 SIPA1 S100A11 TAF1A TOPORS SEPHS2 SOAT2 TLE2 TIRAP TMED10 TCF7L2 SUMF1 SHMT1 TRIM56 TNFAIP6 TTC9C TBC1D4 TRIM8 SNX19 PPP1R7 TMED3 TOM1 TRAM2 TRAF2 RREB1 TRAFD1 SGF29 TICAM1 SLC15A4 ZWINT SMPD1 SEC14L1 SAPCD2 RHOG SPOUT1 YTHDF2 TAP1 STUB1 TRAF1 SPAG1 STAP1 TMEM140 TFAM TP53INP1 SRPK1 SYNCRIP TBXA2R ZNF319 TREM1 SUPT4H1 TNFSF8 ZNF16 SLC4A1AP RRP9 SNX18 RPP30 TMEM134 SMAP1 VAMP5 SLC39A6 UBE2F TUBB2A TCP11L2 TK1 SPCS3 TMEM230 TXNL4A SRI TMCC3 TNFSF10 TTC4 TRAF3 SUSD3 TROAP SENP5 ZFP14 SMYD2 TBCEL SMIM14 TBX21 SWAP70 TAF1D STRBP RPA3 SSX2IP ZFP1 VWA5A TMEM123 ZNF331 XBP1 ST8SIA1
Column: BLOODA_ADV-2025-015894-mmc3.xlsx-Gene_Sets-Unnamed_147

Genes (562): ZNF570 SLC25A15 TMEM256 SPOCK2 SPATA6 SH3BGRL WIPF2 TMBIM4 SIRT5 SLC38A2 TNF PTCD2 TMSB15B ZNF83 TSPAN4 UBFD1 SLC39A9 WDR64 TRIM36 YTHDF2 TIMELESS TLR2 WIPI2 SMKR1 SETD2 TRPS1 TOGARAM1 SAMHD1 SPPL3 VPS13B RTN4RL1 TBC1D5 TXNL4B SELENOH ZNF414 TP53I11 TAF5 SPTSSA TLNRD1 TCEAL9 STX1A SHC1 STRADA ZNF283 SEC24D SLAMF8 TRIM27 ZNF790 TMEM205 SLC7A7 THAP11 STK39 TOX XPC TTC39B TDRD7 TWF2 TUBB2A TMEM120B TAPT1 TREML2 STMN3 SUMO1 SPI1 TESC SSR2 SFT2D2 SPATA1 SLC7A6 TWSG1 TUBG2 RPL3 ZFP36 ZMYM3 S100A8 SASS6 SNCA RBMXL1 SLC25A33 SIAH2 VDR SLC27A3 SLCO3A1 RCC1 ZBTB7B TMEM243 STX3 SNX1 TIGD1 RUNX1 UBQLN4 SGO2 SARS2 SHPRH YWHAG SYT11 UBXN6 SLC35F2 TMEM165 SC5D ZNF107 SPCS1 TNFAIP3 TCF7L2 SNRNP35 PSMA5 WNT1 ZKSCAN3 XYLT1 TOB1 RTCA PSMD5 TMEM176B XCL1 SLC26A2 WWTR1 STRADB TNFSF13B SCYL3 TPM4 ST8SIA6 RPA1 STK38 TBL3 SUGT1 TXNDC9 TRIR TNIP2 ZCCHC18 SP100 PRKCB SCRN2 SDHAF1 TANGO6 TSG101 TOP3B ZNF394 SFXN5 SCAMP3 ZNF141 SF3B3 TNFAIP6 TCF7 TXNDC12 RNMT TRAM1 TLE3 RACGAP1 ZNF235 TSFM THEMIS TBC1D15 SMARCA2 SRSF11 TSC22D3 SCARB1 SLC38A10 TIMM10 TECPR1 RBBP8 TK1 TSEN2 TUSC2 SLC16A4 TMEM192 SKIL SLC25A32 VNN2 TMEM115 TCP11L2 TSPAN13 YIPF2 USP35 SLC29A2 ZNF841 TKT UTY TRIM56 WNK1 TSPAN14 TRIM28 SLC11A1 SLA SLC39A14 URM1 SURF4 SLC25A4 STRIP1 ZEB1 ZFP36L1 TOR1AIP2 TNNC2 SRGN SHMT1 SNAPC5 SLC23A2 TGFB1 SUSD3 SRSF10 STK36 SH3BP1 SDHAF4 SPC25 TXK SELPLG TBC1D23 TXNDC11 TMEM120A SESN1 STYXL1 SPTAN1 PRDX2 SAMD1 SLC40A1 ZBTB10 TMEM245 TIMM44 SNAPC2 TCEA2 ZNF200 SIAH1 SMG9 THAP7 ZSCAN29 SUPT6H TOPBP1 RTCB TOB2 SENP6 STAT6 STX6 SKI WDHD1 TADA2A RFC3 TIMM23 VWA5A SOX12 SMG5 SELL SLC35F3 SYNJ2BP TTC3 RFC5 STAT1 TOMM40 S1PR1 SKP2 STAT5B TRAPPC4 SSH2 STAG2 SLC41A3 RPA3 SBK1 TMEM106A STN1 TRAF3 SARDH TACC3 STX12 STYK1 TRIP10 SMCO4 TCF4 PSMB5 WDR81 SMAD3 U2AF2 SEMA4D STT3B SURF2 ZBTB16 SCD TRMO TBC1D4 SIKE1 SYNE2 ZNF763 RFC2 TPP1 TMPRSS3 RNF14 SLC39A1 SPCS2 SLC1A4 SLC37A2 TMEM14C TUBA4A STK40 TMEM80 SKA1 RPS25 SIDT1 SIPA1L3 TOMM22 PTPN22 STAU1 SUCO SLC35C1 UBASH3B TMEM50B REPS1 SEC13 TMEM191C PRIM2 TNFSF13 SMYD5 SSX2IP SNRPB2 SSBP2 TFB1M ZNHIT2 SF3A1 TMED8 TCTA SNRPD1 TRIM34 SNAP29 SRRM1 SRP9 TAF15 TRIM13 SMARCD3 ZHX3 SYNRG TCERG1 ZBTB20 STK4 SLC12A2 TIMP2 SLC30A5 SWT1 TXLNB U2AF1 STUB1 SH3GLB2 ZSCAN31 TTC17 RNF181 RHEBL1 SUPT20H TFE3 SLC35D2 TMED3 TPRA1 TEX261 VAC14 SOD1 TP53INP2 TNFRSF1B TK2 TLR7 SMPD3 SSBP3 TOR3A TSPYL1 TARS2 TMEM64 ZNF230 USP27X ZNF175 TP53I13 SREBF2 TMEM65 SRSF7 TLK2 SRM UQCRC1 ZNF136 TFAP4 SGK1 SSR3 SPAG9 ZNF331 ZNF148 ZNF776 TMEM8B TNFSF10 XPO5 TMEM234 SEL1L3 TMEM272 SYK YPEL3 TMEM9B TULP2 SUPT4H1 TNKS2 WHRN SLC7A1 SMU1 TFRC SH3GLB1 STK25 SH2B3 TIAM1 TRIB2 UBA7 ZC3H3 THOC3 ZNHIT1 SMURF1 UBE2R2 YES1 ZNF639 SYNJ2 ST6GAL1 TSPYL4 RBPJ SEMA4F SNX8 SLC25A6 SQLE TDP1 TMEM237 STAT5A RRP12 SNX12 ZNF792 VPS54 TRIM24 SVIL RECK TNFRSF25 SLC25A20 SOCS3 TTC12 TBC1D2 VAMP2 ZNF134 ST8SIA4 STX10 SRI THRA TLE4 TMEM204 SLC35A3 WDR43 TPD52 TMEM218 TBC1D7 SLC44A1 ST8SIA1 SPRED2 TCEANC2 TMEM168 SATB1 TEX264 RCN1 STAG1 SLC35B1 SMIM30 USF2 TXNL1 STIL WASHC3 STMN1 ZNF879 USF3 SNX2 UBA6 SNRPB SUN2 TTC39A SHTN1 VCL SELENOW TMEM268 SHCBP1 SPN USP21 TP53INP1 TMEM127 STK24 S1PR4 SORL1 TOP1 SEPHS1 WDR33 WBP4 UCP2 TNFRSF9 TMEM131 SEC61G SMARCA5 TSPAN32 SMPD1 RPTOR SLC4A7 SDHB TMEM107 SMOX STRIP2 TCFL5 SLC15A3 PTRH2 TIMM8B SLC35B3 TXNDC15 TSC2 SYS1 SREK1 STAR TLR1 TNFSF8 VPS11 SETD1B SRPK1 SHISA5 VMA12 WASF2 TCF3 SNRNP25 TGDS RFC4 SPRY2 SAP30 TTC13 TRMT61B TAF10 SERPING1 ZNF395 TEP1 SEMA4A UBL3 SSR1 TOM1 TAPBP XAF1 TAOK3 RINL ZFR SLC2A8 SDC4 SON STX18 S100A6 TBC1D19 SPATA24 SSBP4 UFD1 TMEM260 THBS1 RRM2 SORD ZNF146 SRRM2 SNRPA SMYD2 TGM4 TAP2 VASP S100A4 ZNF444 TRAF1 SNX10 RNF34 TEX10 TUG1 TMEM121 UNC119B
Column: BLOODA_ADV-2025-015894-mmc3.xlsx-Gene_Sets-Unnamed_148

Genes (560): SEC11C THAP12 SGK3 USP18 RFWD3 SEC23B TAP1 ZNF146 SLC30A4 SOAT1 RAB11A SNX5 TCERG1 SRPRB SIDT2 SLC7A7 SLC44A1 ZDHHC8 TOX ZBED6 SP110 TP53BP1 SPIDR SPATS2 TMEM156 TMEM65 ZEB1 TLE3 TBX21 SEC23A TTLL4 ZDHHC5 RAP1B TDRD3 SMPDL3A TRIM73 SLC12A2 SUPT5H SNRPG SLC39A10 SLC19A1 TLR6 TLR7 VPS8 ZCCHC2 SPATA2 SLCO3A1 UMPS SMCO4 WDR20 TMEM106C WRN SMIM7 TIMP2 SPN SSX2IP TGIF2 SLC25A16 TINF2 TIMM9 RNF138 TOMM22 TNFRSF11A SLC11A2 TM7SF3 SND1 SMIM15 SMKR1 ZNF793 VAT1 TMEM245 TP53I13 U2SURP TMEM60 STX6 SLC35B2 SDF2L1 SLC2A3 THBD TNIK TUG1 SNX14 ZNF706 SLC43A3 SKA3 TMTC3 TNS2 TCF7L2 UBAC2 TPM2 YY1 SCP2 TBC1D32 STK38 PUDP ZC3H12D VEGFB ZNF79 TRAK2 RTCB TEX261 RPN2 SEMA4B STX11 TSPOAP1 ZNF292 TCEAL9 TXNL4A SLF1 ZFAND5 SNAP23 VASH1 SENP7 TCEA1 VAV2 TMEM170B UBA7 TROAP SCN1B SCD YPEL2 PRDX4 SLC29A1 SORT1 USP34 TFAM TMUB2 TAF1C TMEM143 SIAH2 SREK1IP1 ZNF142 TPRG1L TMEM41B TBC1D24 TMEM272 TSEN15 SMYD2 TMEM18 RNGTT TXNIP TFB2M VPS26C TAX1BP3 TMEM219 SEC31A ZNF385A TRIO SLC35F6 UTP15 TMC6 STAT4 TALDO1 TEP1 RNF14 ZNF274 VPS16 TJP2 ZNF395 ZNF266 SEMA5A SAP30 USP24 SLC19A2 SRSF6 TRIM27 THEM4 TOR1AIP1 SEC23IP VDR RNF19B TEX9 TNFSF10 ZP3 ZNRF1 UBE2I TBC1D2B STX7 SLC43A2 S100A6 SDHA REEP5 SGSM3 TBL2 TRMT1 SFT2D1 CDC50B UBALD2 TMEM62 TCF20 ZNF18 STX12 TMBIM4 TMEM176B RXYLT1 VPS13B ZNF713 SNRK RPS26 SH3RF3 TP53I11 TWF2 STIM1 STARD5 SLC35B4 TRIM3 SPECC1 TSPAN5 UTP4 SELPLG SGPP1 THAP7 TSPAN3 TTC9 SCAP RCC1L RCN2 RRP15 TMEM225B ZHX2 SPATA6 UBC SH3KBP1 TMEM50A ST8SIA6 TMEM165 TMEM9 SPEF2 TPST2 TPP2 SAV1 SLC3A2 STRAP ZNF600 VCL UCN SERPINH1 RFC5 RIT1 SORL1 SF3B2 SPSB1 WHAMM TATDN2 TXNRD3 VIPR1 TANC1 TARDBP ZNF232 TAF9 SEC62 ST8SIA4 SLC7A6OS SV2A USP13 WDR77 TAF1D STX17 RSBN1L YPEL3 SPATA13 SPG11 WWOX SRM SUSD2 TOP2A SLC25A53 SSRP1 SPOUT1 UBE2T TLR2 ULK1 SZT2 ZNF532 TMEM163 SLC1A4 SLC33A1 RYBP STX5 SERPINB6 ZSWIM6 WRNIP1 STAM TRPV1 SMAD4 ZNF444 SMAGP ST6GALNAC4 SPATA7 SPOP UBAC1 SMAD3 SFXN2 TGFB1 SRBD1 ST6GALNAC6 SMARCA2 SPTSSA SLC9A9 SUN1 ZNHIT1 TRAP1 SERPINB1 TMEM71 WNK1 ZMYND8 TIAL1 TAPBPL ST8SIA1 ZNF652 SF3B3 TCP11L2 SLC25A37 RMDN2 SHQ1 ULK2 RCC1 SIDT1 TMEM208 TSHZ1 RHOQ TNFRSF18 TEX10 SKI TMEM237 TUBB RBM4B XPR1 SYNJ2 FYRD1 WDR55 TPRA1 SLC39A11 TUBA1B TTC3 RFC4 SIKE1 TRANK1 SOCS1 SEPHS2 THAP11 SLC39A1 SVIL TOGARAM1 ZMAT5 TRMT61B TIGD2 SUSD6 SEC13 SNAPC1 SLC25A1 TMEM43 STMN1 ZFP36L1 TTLL11 SAAL1 ZBTB20 STRN SYT11 USP1 SLC16A5 TMPRSS6 SCNM1 SLC20A2 TPGS1 TMEM185B TNNC2 SVIP ZBTB42 TECPR1 TOMM40 SNX29 SUCLG1 TBC1D8 SETD4 SYNE2 SLF2 SLC7A6 SLC25A12 SMC4 UQCRB TRAF3 TAF12 TTC28 TYMS YWHAZ RUFY1 STX1A RC3H2 STAG1 SUN2 TMEM9B TMEM119 SNAPC3 TRIP10 SUCLA2 TPD52 STX2 TRAFD1 SLC14A1 TSG101 TRMT1L TET2 PRRC1 TGS1 FASTKD4 PSMC2 TMX1 VAV3 SLC12A6 SQLE TMEM120A SNX10 SLC25A20 TYW5 ZNF891 SMARCAD1 TOPBP1 RSPRY1 TLE4 TIPARP SEC61B ZFP82 SERPINB2 STAP1 SLFN11 TRIM56 TRAT1 ST3GAL6 SSU72 TBC1D14 SLC44A2 SOD1 RXRB TOB1 SERPINB9 TAGLN2 SLC7A5 SNX9 TMEM106B SPTAN1 TNFAIP3 SLC25A11 SRRM1 SERBP1 TMED2 TBL1X TTN SPRED2 SNAP47 SPOCK2 ZBTB4 UBE3A SLC26A11 TTC39B TMEM45B SHCBP1 WDR91 PSMD7 TRAF4 TMUB1 TMEM167A ZNF516 STAT6 UBTD2 TSNAX WDR4 TAP2 TRA2A SELL USP2 TAF10 SLC16A1 ZNF329 SESN1 RRM2 ZNF224 ST3GAL4 SFMBT2 RPL9 PTGER2 ZBTB40 UBL4A SLC39A8 TNFRSF1B STOML1 TRIM23 TRAF1 TMEM268 THEMIS2 SPAG9 TRIM33 TMEM222 UBE2D2 ZNF785 SNIP1 SPATA24 SLC39A14 UBE2E3 SLC7A1 UBE2B STX8 SCAND1 TPCN1 PSMA6 TTF2 VEZF1 TGFBR2 TNFSF14 TSC22D1 SLC35F5 SWAP70 VPS52 TCEAL4 SUPT3H ZNF777 SYNGR1 TRPV2 SPAG5 SQSTM1 TRAM2 SRSF1 STAG2 TMCO6 SYCE2 STK35 STAT5A STK10 SLC2A1 SNRNP25 SF3B1 TNFRSF12A TMBIM1 SLIRP TNFAIP1 TCF4 SMNDC1 SYNM SLC16A3 TRIB2 RUSC2 SPINK2 SDHC STIP1 ZNF227 SH2D1A TM9SF4 TMED6 SULT1A1 TAF1A SMC2 SS18 USF3 SMOX TIPE1 SWI5 THAP8 THOC7 TMEM87B UBE2C
Column: BLOODA_ADV-2025-015894-mmc3.xlsx-Gene_Sets-Unnamed_149

Paper: PMC12305223 (part 23 of 27)
